Paper: PMC6305641
Source: Rummagene, which extracts columns of genes from supplementary tables. Genes are given as human symbols even where the study used another organism, and not in the table's order.

Column: MGG3-6-1199-s002.docx-1-Gene
Caption: annotated according to their various effects on genes and gene expression (Supporting information Table **S1**)  Click here for additional data file
Genes (16): RPL27, TDG, LDHA, UBE2N, MUS81, FANCA, KPNA2, EME1, RPA1, ALKBH3, ERCC6, AHCY, NUDT1, SND1, LIG4, RAD23B

Column: MGG3-6-1199-s002.docx-3-Gene_symbol
Caption: annotated according to their various effects on genes and gene expression (Supporting information Table **S1**)  Click here for additional data file
Genes (250): KIF21A, EPHB2, DDX60, PCBD1, IFIT2, C8orf48, SERPING1, MFAP2, PLCG2, HLA-B, EMILIN1, FGF13, COL5A2, COL3A1, IFITM1, RSAD2, LGALS3BP, FAT3, STX1B, CRAT, MARK1, TBX15, ZFP3, IFITM3, MT1E, TRIM22, ISG15, MRC2, LAMA5, SCN5A, GAS6, TRIM55, PAMR1, KCTD12, NEFL, ELAVL2, PGM1, GSTM1, FRZB, MYD88, TNFRSF19, CDK15, OLFML2A, CHORDC1, PIEZO2, IFI27, AIFM2, CDIP1, STIP1, TMSB15A, MX2, IGF2BP3, RNASEH2C, GCHFR, FERMT1, INHBB, C1orf116, COL4A2, SPTLC3, AIF1L, MX1, CTDSPL, ASS1, SAMD9, TXNIP, S100A11, CYB561, PPP1R3C, ZIC2, GLUL, MCAM, XKR8, LAMA4, USP18, SLC2A3, ABLIM1, BDKRB2, F2RL2, SLC25A4, C1R, KLHDC8B, CD109, CRABP2, LIMCH1, DSP, GRB10, CDH4, IFI44L, FOXRED2, COLEC12, CPE, XYLT1, HLTF, ZNF626, CAPG, TEX29, CDCP1, COL4A1, HERC6, MTSS1, FAM133A, NXN, ITPKB, COL8A1, PPL, FBLN5, APOBEC3G, CYP1A1, DTX3, ADAM23, ANGPTL2, GMPR, TPBG, ZNF354C, CD248, GUCY1B1, S100A6, ABCA1, SERPINB2, MLH3, KCNS3, ITGA5, FAM20C, PCOLCE, OPTN, CD33, DGAT2, TMEM119, CRIP1, EMP1, SEMA3A, STK32B, GALNT5, STMN3, DPYSL3, CLU, RIGI, ANTXR2, IFIH1, ME3, LGALS3, COL16A1, C1QTNF1, CEP57, LY6K, VAT1, BCAN, SERINC2, CCL2, CLIC2, PAIP2B, KIF5C, SUSD5, TRANK1, TNFRSF1B, ZNF560, HSPG2, QPCT, CAMK2N2, CST3, SLAIN1, PHYHD1, S100A4, COL5A3, GSTM3, RCN3, APOE, MME, TGFBI, EMC10, ENPP2, AHNAK2, FBN1, IFI44, THEMIS2, MMP2, RAC2, GJA1, UBE2L6, LTBP1, CLEC2B, E2F1, CAVIN2, OAS3, COL1A2, CUL9, PGM5, SASH1, MOXD1, BDH1, NINL, MEDAG, FOXA1, OAS2, SLC35D2, PLAU, KIAA1217, GLMP, FAP, EPS8L2, ADAM33, FREM2, CMBL, GBP1, CASP4, NSUN5, EID1, HLA-A, DPP4, CCDC152, C3, PRRX1, TMTC1, HSPB8, AFDN, GPNMB, TMPRSS15, MRE11, ANXA3, LY6E, IFIT1, SEMA4D, COL6A2, COL6A1, ATP1A3, IFI6, S100A10, COL11A1, YAP1, TCN2, CTSK, PPARG, MMP1, CHFR, FANCD2, COL6A3, FADS2, CTSL, TRPV2, POU3F2, MAPK13, OAS1, PEG10, ANKRD30B, SECTM1, OASL, XAF1, ELOVL4, CD24, TNFRSF10D

Column: MGG3-6-1199-s002.docx-4-Gene
Caption: annotated according to their various effects on genes and gene expression (Supporting information Table **S1**)  Click here for additional data file
Genes (22): BRCA2, BRIP1, FANCD2, FANCF, FANCI, FANCG, PALB2, RAD51C, FANCL, FANCA, FANCM, BRCA1, RFWD3, RAD51, XRCC2, FANCE, FANCB, FANCC, SLX4, ERCC4, UBE2T, MAD2L2

Column: MGG3-6-1199.nxml--Gene_Symbol
Caption: expressed in both biological replicates between the FA and the FA_RV sample groups (Table **5**)  Of the 270 differentially expressed genes, those with the highest fold change are illustrated here. Eight had a high gene expression fold change and were significantly divergent from the exponential distribution of the full set of genes, when comparing Fanconi anemia (FA) and FA_RV sample groups−COLEC12ZNF626FGF13MT1EGLULCOL6A3C1orf85
Genes (7): COLEC12, MT1E, GLMP, COL6A3, ZNF626, FGF13, GLUL
